Paper: PMC12765840
Source: Rummagene, which extracts columns of genes from supplementary tables. Genes are given as human symbols even where the study used another organism, and not in the table's order.

Column: mmc3.xlsx-Sheet1-Table_S2_Overlapping_genes_between_DEGs_of_ex_vivo_and_in_vivo_comparisons_related_to_Figure_2
Genes (128): ABCG2, ACKR4, ACSL1, ADIPOR1, AFAP1, ALOX15, ALPL, APOA2, ARG2, ARHGEF12, BCL2L1, CABLES1, CCL20, CCNDBP1, CD177, CD209, CDH5, CDH9, CEBPA, CEBPE, CIB3, CLEC2L, CLEC4F, CNPPD1, CNTN1, COL14A1, COL28A1, CSF1, CSMD3, CTDSPL, CTHRC1, DEFB1, DES, DNAJC6, DOCK3, DPF1, EDIL3, EEF1A2, ENHO, EPHB1, EYA1, FGL2, FHL2, FIGN, FSTL3, GABRD, GDF15, GNB3, HBE1, HBM, HBQ1, HPGD, HPSE2, ID1, INSL6, ISYNA1, JSRP1, KLC3, LAMA2, LAMB3, LANCL3, LIPE, LOC400499, LRRC2, MANEAL, MCF2L, MDK, MIMS2, MPDZ, MRAS, MS4A14, MS4A7, MXI1, NATD1, NPTX1, OLFM4, OR52K2, OVCH1, PCDH9, PCSK1N, PDE9A, PDZK1IP1, PGF, PGLYRP1, PHOSPHO1, PI3, PINK1, PLXNA4, PPP1R13B, PRG3, PRKG2, PTGFRN, RASSF8, RHOBTB1, RHOU, RNASE1, ROBO2, ROGDI, SASH1, SERPINI1, SFRP2, SLC25A39, SLC9A3, SPINT2, SSPN, STRADB, SUSD3, TCEAL5, TEAD2, TEAD3, TMC5, TMCC2, TMEM158, TMEM170B, TMEM45A, TMEM63C, TNFRSF4, TPSAB1, TRIM58, TSPAN5, TSPO2, TTC39A, UNC5A, USP44, VSIG4, VWA1, XK, ZNF165

Column: mmc3.xlsx-Sheet1-Unnamed_1
Genes (129): ABCG2, ACKR4, ACSL1, ADIPOR1, AFAP1, ALOX15, ALPL, APOA2, ARG2, ARHGEF12, BCL2L1, CABLES1, CC2D2B, CCL20, CCNDBP1, CD177, CD209, CDH5, CDH9, CEBPA, CEBPE, CIB3, CLEC2L, CLEC4F, CNPPD1, CNTN1, COL14A1, COL28A1, CSF1, CSMD3, CTDSPL, CTHRC1, DEFB1, DES, DNAJC6, DOCK3, DPF1, EDIL3, EEF1A2, ENHO, EPHB1, EYA1, FGL2, FHL2, FIGN, FSTL3, GABRD, GDF15, GNB3, HBE1, HBM, HBQ1, HPGD, HPSE2, INSL6, ISYNA1, JSRP1, KLC3, LAMA2, LAMB3, LANCL3, LIPE, LRRC2, MANEAL, MCF2L, MDK, MICAL2, MIMS2, MPDZ, MRAS, MS4A14, MS4A7, MXI1, NATD1, NPTX1, OLFM4, OR52K2, OVCH1, PCDH9, PCSK1N, PDE9A, PDZK1IP1, PGF, PGLYRP1, PHOSPHO1, PI3, PINK1, PLXNA4, PPP1R13B, PRG3, PRKG2, PTGFRN, RASSF8, RFLNA, RHOBTB1, RHOU, RNASE1, ROBO2, ROGDI, SASH1, SERPINI1, SFRP2, SLC25A39, SLC9A3, SPINT2, SSPN, STRADB, SUSD3, TCEAL5, TEAD2, TEAD3, TMC5, TMCC2, TMEM158, TMEM170B, TMEM45A, TMEM63C, TNFRSF4, TPSAB1, TRIM58, TSPAN5, TSPO2, TTC39A, UNC5A, USP44, VSIG4, VWA1, XK, ZNF165
